Gene lists read by software from the paper's tables and supplementary files (Rummagene). Names were converted to human gene symbols, whatever the organism studied; row order is not kept.

Genes (35): ACVR1 AXIN1 BCL2 CHD2 CIITA CUX1 DICER1 DIS3 DNAJB1 ERCC2 FAT1 FAT3 FN1 FOXA2 FOXD4L1 HERC2 HOXC13 KIFC1 LATS1 MAP2 MARK2 MYO5A NOTCH1 NTRK1 PARP4 PSIP1 RANBP2 RGPD3 SH2B3 SOX17 TSC2 U2AF1 WT1 ZNF780A ZNF814
Column: 12864_2023_9301_MOESM7_ESM.xlsx-Sheet1-Unnamed_3; 12864_2023_9301_MOESM4_ESM.xlsx-Sheet1-gene
Caption: SNP of HERC2, one SNP of CIITA, one SNP of ZNF814, one SNP of SOX1**7**  Additional file 7

Genes (566): ABCB1 ABI1 ABL1 ABL2 ACKR3 ACSL3 ACVR1 ACVR2A ADGRB1 AFF1 AFF3 AJUBA AKT1 AKT3 ALB ALK AMER1 APC AR ARAF ARHGAP35 ARHGAP5 ARHGEF10 ARHGEF10L ARHGEF12 ARID1A ARID1B ARID2 ASXL1 ASXL2 ATF7IP ATG7 ATM ATR ATRX AXIN1 AXIN2 B2M BAP1 BCL10 BCL11A BCL11B BCL2 BCL2L12 BCL6 BCL7A BCL9 BCL9L BCLAF1 BCOR BCORL1 BCR BIRC3 BIRC6 BMPR1A BMPR2 BRAF BRCA1 BRCA2 BRD4 BRD7 BTG1 BTK CACNA1D CAMTA1 CARD11 CARS1 CASP8 CASZ1 CBFA2T3 CBFB CBL CCDC6 CCND1 CCND2 CCND3 CCR7 CD58 CD79B CDC73 CDH1 CDH10 CDH11 CDK12 CDK4 CDKN1A CDKN1B CDKN2A CDKN2C CDX2 CEBPA CHD2 CHD4 CHEK2 CIC CIITA CLIP1 CLTC CLTCL1 CMTR2 CNOT3 CNOT9 COL1A1 CPEB3 CR1 CREBBP CRNKL1 CRTC1 CSF3R CTCF CTNNB1 CUL3 CUX1 CXCR4 CYLD CYP2C8 CYSLTR2 DAXX DAZAP1 DCAF12L2 DCC DCSTAMP DDB2 DDX3X DDX6 DGCR8 DHX9 DICER1 DIS3 DNAJB1 DNMT3A DOT1L DROSHA DTX1 DUSP16 EBF1 EFTUD2 EGFR EGR2 EHD2 EIF1AX EIF3E ELF3 ELF4 ELL ELN EML4 ENPEP EP300 EPAS1 EPHA2 EPHA3 EPHA7 EPS15 ERBB2 ERBB3 ERBB4 ERCC2 ERCC3 ERG ESR1 ESRRA ETV4 ETV5 ETV6 EWSR1 EXT2 EZH2 FAM135B FAM174B FAM186A FANCA FANCC FANCD2 FANCF FAS FAT1 FAT2 FAT3 FAT4 FBLN1 FBN2 FBXO11 FBXW7 FGD5 FGFR1 FGFR2 FGFR3 FGFR4 FH FHIT FLCN FLT3 FLT4 FN1 FOXA1 FOXA2 FOXD4L1 FOXL2 FOXO1 FOXO3 FOXP1 FUBP1 GATA1 GATA2 GATA3 GLI1 GMPS GNA11 GNA13 GNAI2 GNAQ GNAS GRIN2A GTF2I H3-3A H3C2 H4C9 HERC2 HGF HIP1 HLA-A HLA-B HNF1A HNRNPA2B1 HOXA11 HOXC13 HOXD13 HRAS HSP90AA1 HSP90AB1 HSPG2 HTRA2 ID3 IDH1 IDH2 IFNAR1 IFNGR1 IKBKB IKZF1 IKZF3 IL6ST IL7R ING1 INO80 IRAK1 IRF1 IRF4 IRS4 JAK1 JAK2 JAK3 KAT6A KAT6B KDM3B KDM5A KDM5C KDM6A KDR KEAP1 KEL KIF5B KIFC1 KIT KLF4 KLF5 KLHL36 KLHL6 KMT2A KMT2B KMT2C KMT2D KRAS LATS1 LATS2 LDB1 LIFR LOX LPAR4 LPP LRIG3 LRP1B LTB LY75-CD302 LZTR1 MAF MALT1 MAML2 MAP2 MAP2K1 MAP2K4 MAP2K7 MAP3K1 MAPK1 MARK2 MAX MB21D2 MCM3AP MDM2 MDM4 MECOM MED12 MEF2B MEN1 MET MGA MLLT1 MLLT3 MSI2 MSN MTCP1 MTOR MYC MYCN MYD88 MYH11 MYH9 MYO5A NBEA NCOA1 NCOA2 NCOR1 NCOR2 NEFH NF1 NF2 NFATC2 NFE2L2 NFKB2 NFKBIA NFKBIE NIN NIPBL NKTR NKX2-1 NONO NOTCH1 NOTCH2 NPEPPS NPM1 NPRL2 NRAS NRG1 NRK NRP1 NSD1 NSD2 NT5C3A NTRK1 NTRK3 NUMA1 NUP214 NXF1 P2RY8 PABPC1 PAK2 PARP4 PBRM1 PCBP1 PCDH17 PCMTD1 PDCD1LG2 PDE4DIP PDGFRA PDGFRB PDPR PEG3 PHF6 PIK3CA PIK3CB PIK3R1 PIM1 PLAG1 PLCB4 PLCG1 PML PMS2 POLD1 POLE POLQ POT1 POU2F2 PPM1D PPP2R1A PPP3CA PPP6C PPT2 PRDM1 PRDM2 PREX2 PRF1 PRKAR1A PRKCB PRKCD PRKD2 PRR14 PRRX1 PSIP1 PTCH1 PTEN PTMA PTPN11 PTPN13 PTPN14 PTPN6 PTPRB PTPRC PTPRD PTPRK PTPRT QKI RABEP1 RAC1 RAD21 RAF1 RALGDS RANBP2 RAP1GDS1 RARA RASA1 RASA2 RB1 RBFOX1 RBFOX2 RBM10 RBM15 RBM38 RBM39 RECQL4 RELA RET RGL3 RGPD3 RGS7 RHOA RHPN2 RIPK1 RNF213 RNF43 RNF6 RPL10 RPL22 RPS3A RPS6KA3 RRAGC RRAS2 RSPH10B2 RUNX1 RUNX1T1 RXRA SALL4 SATB1 SDC4 SEPTIN9 SET SETBP1 SETD1B SETD2 SETDB1 SF3B1 SFMBT2 SGK1 SH2B3 SIN3A SIRPA SIX1 SLC45A3 SMAD2 SMAD3 SMAD4 SMARCA1 SMARCA4 SMARCB1 SMARCD1 SMC1A SMO SOCS1 SOHLH2 SOX17 SOX21 SOX9 SP140 SPEN SPOP SRGAP3 SRSF2 STAG2 STAT3 STAT5B STAT6 STIL STK11 STRN SUSD2 SUZ12 TAF15 TBL1XR1 TBX3 TCF4 TCF7L2 TCIRG1 TEC TENT5C TET1 TET2 TFAP4 TFG TGFBR2 TGIF1 TLL1 TNC TNFAIP3 TNFRSF14 TOP2A TP53 TP63 TRAF3 TRIM24 TRIM33 TRIM49C TRIP11 TRRAP TSC1 TSC2 U2AF1 U2AF2 UBE2A UBE2D2 UBR5 UGT2B17 USP44 USP6 USP8 USP9X VAV1 VHL WAS WDR45 WNK2 WNK4 WRN WT1 XPC XPO1 ZBTB16 ZBTB20 ZBTB7B ZCRB1 ZEB1 ZFHX3 ZFP36L1 ZFX ZNF148 ZNF165 ZNF208 ZNF429 ZNF521 ZNF626 ZNF680 ZNF721 ZNF780A ZNF814 ZNF93 ZNRF3 ZRSR2 ZXDB
Column: 12864_2023_9301_MOESM9_ESM.xlsx-Sheet1-Compendium_Cancer_Genes
Caption: genes were retrieved from the literature published in Nature Reviews Cancer [24] (Supplementary File **9**)  Additional file 9

Genes (8): DROSHA LY75-CD302 NIN NRG1 RBFOX1 STAT3 TRAF3 ZNF814
Column: 12864_2023_Article_9301.nxml--Gene
Caption: main primate lineages under the branch-site model using PAML [26, 27]. Eight genes covering **1**  The cancer driver genes under positive selection in the human lineage detected using PAMLModel ADROSHALY75-CD3021417Q,1418G,1419 V,1423E,1428S,1429F,1430QRBFOX1NRG1STAT3NINZNF814TRAF3

Paper: PMC10131384
